Paper: PMC2873551
Gene lists read by software from the paper's tables and supplementary files (Rummagene). Names were converted to human gene symbols, whatever the organism studied; row order is not kept.

Column: 1471-2156-11-23.nxml--Gene; 1471-2156-11-23.nxml--Unnamed_0
Caption: infection. The group of tightly linked SNPs, IL10RA 984G > A, 1098C > T, 1**2**  Genotypic frequencies and associations of SNPs in IL10, IL10RA/B, TGFB1, and SLC11A1 with MAP-infection statusGeneIL10IL10RAIL10RBTGFB1SLC11A1
Genes (5): IL10RB, TGFB1, IL10RA, IL10, SLC11A1
